Paper: PMC7282485
Gene lists read by software from the paper's tables and supplementary files (Rummagene). Names were converted to human gene symbols, whatever the organism studied; row order is not kept.

Column: pr9b00792.nxml--gene_name
Caption: 17 increases and 6 decreases in DAPs across the four groups (Figure 2 and **Table 1**)  Log2 Fold-Change of DAPs Across TreatmentsaNOS2CMPK2ACOD1PTGS2HCKHELZ2TAPBPRIOX2MARKS1IFIT3PARP9CD40PYHIN1MNDALSQSTM1RNF213OASL1DIP2BVPS11PGPAT1A3NSFMKI67
Genes (20): ACOD1 CD40 CMPK2 DIP2B HCK HELZ2 IFIT3 MKI67 NOS2 NSF OASL PARP9 PGP PTGS2 PYHIN1 RIOX2 RNF213 SQSTM1 TAPBP VPS11
